Paper: PMC10978671
Source: Rummagene, which extracts columns of genes from supplementary tables. Genes are given as human symbols even where the study used another organism, and not in the table's order.

Column: Table_1.xlsx-Table_S1-Table_S1_Differentially_expressed_aging_related_genes
Genes (135): SENP1 CREB1 PLCG2 DHX9 TERT LIN54 GMNN PSMA5 EPAS1 KDM6B SUV39H1 MYBBP1A PTEN CDK1 TGFB2 POLG BLVRA CD40LG RBL1 HMGCR STAT1 ZNF207 PRMT6 TBK1 CCN2 TOPBP1 MORC3 TLR8 HK3 UCP3 AXL GGCT EFEMP1 NRAS FAS FXR1 CDK18 RRAD NDST2 MEIS2 KIF11 PDCD10 GNMT PIR TTK IGFBP5 IFI16 LMNA KIFC1 NLRX1 PSMA2 RAD51 A2M AKT1 ATF2 CSNK1E UBE2C MTHFD2 PAK4 TGFBR1 CKAP2 ATG5 XIAP RBP2 AKAP4 SLC16A7 VCP TYMS INSR IL1A GEMIN2 CTSB HMGB2 CEACAM1 MCM3AP TOP2A ANLN NBN RPTOR PEX5 MAD1L1 KCNA1 CDCA2 MED1 SUMO1 IL6 NUTF2 EIF2AK2 P2RY14 STK11 PRKN TGFBI ASAH1 CHUK XPO1 TBPL1 HSPA9 FASTK DUSP3 PSEN1 LAMP2 KDM1A HBP1 HYOU1 TBP NBR1 TPX2 RBX1 TLR10 MOB3A PRKDC BUB1 KNDC1 ITGB4 PCNA STK32C UBE2V1 METTL14 SLC13A3 AURKB TP73 TAGLN TRDMT1 MAGOHB USP28 TRPM7 NUAK1 DHCR24 YEATS4 ID1 CNOT6L IGFBP2 ATRX NOTCH3 APOE

Column: Table_1.xlsx-Table_S2-Table_S2_Results_of_PPI_protein_network_interaction_analysis
Genes (104): TTK AURKB MED1 BLVRA PRKDC NUAK1 PAK4 UBE2V1 RAD51 MEIS2 XPO1 MCM3AP GMNN ATRX TBK1 SUMO1 CHUK PRKN MAD1L1 RPTOR CTSB EIF2AK2 METTL14 HYOU1 HMGCR NLRX1 APOE DHCR24 KIFC1 KDM1A CDK18 SENP1 MORC3 TOP2A CREB1 CDK1 PSMA2 TPX2 LAMP2 NBN A2M HMGB2 GNMT KIF11 TBP NUTF2 CCN2 MTHFD2 EFEMP1 POLG ATF2 SUV39H1 FAS RBP2 PLCG2 HK3 ITGB4 IGFBP2 IL1A IFI16 TGFB2 INSR KDM6B CD40LG TGFBR1 PRMT6 EPAS1 RBX1 NBR1 UBE2C TYMS AKT1 IL6 STAT1 PIR PSEN1 CDCA2 CNOT6L MYBBP1A CKAP2 PSMA5 TGFBI TLR10 TERT PCNA NRAS ANLN TAGLN BUB1 HSPA9 PTEN FXR1 PEX5 TBPL1 ASAH1 STK11 ATG5 IGFBP5 LMNA NOTCH3 KCNA1 AXL DHX9 LIN54

Column: Table_1.xlsx-Table_S2-Unnamed_1
Genes (105): STAT1 HYOU1 IFI16 PSMA2 MAD1L1 SUMO1 TBP PSMA5 TYMS NLRX1 ATRX IGFBP5 GMNN TOPBP1 CKAP2 PCNA TTK CCN2 ATG5 STK32C NRAS RBL1 CHUK TGFBI TLR8 ASAH1 CREB1 RBX1 TBPL1 DHCR24 CD40LG ATF2 PLCG2 PEX5 TOP2A PIR TGFB2 TRDMT1 PRKN APOE USP28 IGFBP2 EFEMP1 NOTCH3 CDCA2 RAD51 CDK18 CSNK1E PTEN UBE2V1 MORC3 NBR1 KDM6B MCM3AP PRKDC KIF11 BLVRA AXL PSEN1 MYBBP1A METTL14 LMNA YEATS4 ITGB4 INSR TGFBR1 EPAS1 UBE2C CDK1 TAGLN LAMP2 IL6 STK11 PRMT6 TERT PAK4 KIFC1 ZNF207 HSPA9 SUV39H1 TP73 FAS AURKB TPX2 IL1A RRAD TLR10 NBN VCP CTSB TBK1 HMGCR RPTOR TRPM7 HMGB2 EIF2AK2 MED1 XPO1 SENP1 GEMIN2 DHX9 KDM1A MTHFD2 BUB1 XIAP

Column: Table_1.xlsx-Table_S5-Table_S5_Co-expression_modules
Genes (658): ZNF680 RPS23 MAP4K2 MRPL45 DDX1 CEL APPL2 TMEM126A GPR35 ADAM11 CHRNA5 CAMSAP2 PTPRO RPL32 SLX9 C4A EIF3M ABCE1 ABITRAM WDR35 PANK4 RTCB PARK7 GSTA4 EPS15L1 XRN1 SNTB2 MSANTD4 C2orf15 CCT4 RPL26 GTF2A2 CCDC59 CHIC1 UPK1A PNMA6A RHOH RPL19 GBP5 PDE5A EIF3L RIDA KAT14 ELP1 RPS25 COPG2 LIPA CRIPTO PRKRA MEAF6 GBP7 ZNF563 ACKR5 NACA TEX22 POC5 TMEM89 IFT52 ACO1 LTBP2 SNRPG RPL30 PHOX2A RPS18 NUDT12 RNASE2 MANF GRID2IP RBP2 ZFAND4 TMOD4 DRG1 SLC17A7 SRBD1 PALD1 STX1B H2BC10 UBA52 PHKB HSPE1 CLNS1A CARD10 RPIA ZC4H2 SFT2D3 TGDS ATP1B4 NET1 MC1R TCERG1 DENND4C RPS24 EPRS1 ARSF NT5C3A TSLIG3C NDUFAF4 ZSCAN26 SLIRP FAM219B GALR3 PWWP2A PPM1F TMEM164 MTERF3 RPL39 SDAD1 ARHGAP18 CEND1 RANBP17 PTGER1 TMEFF1 NDUFAF2 TIMM10 ZNF518A RPL26L1 RPL17 KRTAP9-6 TAP1 RARB ZIC5 RRM1 IDH1 RPS17 LOC110384692 DDX60L SNX24 ZNF12 ABTB3 HRH3 RPL10 SLC25A47 TPCN2 TMEM38B PLRG1 BCCIP TYMS SLC16A7 TIMM8B NDUFA8 ANGPTL3 SLC26A5 MLH3 RIOK1 GPATCH2 MTERF1 SUCLG1 ENPP2 TRIT1 UTF1 ZCCHC10 OR10A3 HCFC2 RPL12 CEP162 DYNLL1 MRPL32 MLF1 FAM177B ADIPOR2 DMAC2 UFM1 CALU BTN3A3 MICOS10 ILF2 TACC3 SLC13A1 RPS27A MIER3 MRPS15 SNX22 UBE2L6 ZNF775 EIF2AK2 STEAP1 H4C3 CT47C1 SAMD9L RSPH6A ACYP1 PPEF2 SLFN11 PCARE TRIM11 GALR2 PHYH RP9 ANKRD60 MEGF6 WDR75 EAF2 FASTKD1 LYNX1-SLURP2 RPS7 RIN1 CEP15 LDAH RPS10 RNF223 FAM114A1 CHST1 FRG2 OSTC TRANK1 FCGR1A UTRN VTI1B GBP3 CWC27 GTF2B RPS27 BAIAP2L2 DCTN3 ANO8 ZNF821 UAP1 FEZF2 TOMM70 PPP2R2D TMEM167A CRNN INTS7 TMEM191B ZC3HAV1 RPL27A ADGRD2 GAR1 TARS1 HPGDS TBPL2 MATR3 ZFAND1 TRAT1 ERH PPP1R3G PLS3 NUP205 IFI16 KIAA0753 FAM193B MRPL58 GCFC2 KIFAP3 APOF FBXL22 POLR2K IRAG2 C3orf38 ERVV-2 CLDN19 CBS UQCRH FASTKD3 P2RY14 SLC2A4 GLUD1 LAMA2 RELCH NR3C2 UQCC5 HIGD1A CCDC159 TIA1 ANKRD9 SAXO6 SLC35F3 GLO1 CCND2 ARL4A SCOC MAPK8IP2 ASCC3 MRPS9 TNK2 SH2D3A GEMIN2 SLC25A12 RPS26 NDUFB8 DACH2 GZMK DDX60 PTER ZNF329 TMEM144 EIF3H SPEGNB PATL2 ITFG1 API5 LSG1 RAB4B RPL37 PAQR3 PGGT1B IGFN1 MS4A4A MRPS31 CALHM1 ID1 SLC30A9 PCDHA9 UBL5 WDHD1 MCEE ATP5MC1 NCAPG CHD9 PRKACB RPL36A BCLAF1 PPIA NOC3L COX7A2 RPS8 CFAP210 SMARCA1 SSR3 OR7G2 OAT ARMC1 SLC4A2 MOSPD1 TRAFD1 ESF1 SFXN4 TBX6 CKAP2 MTFR1 GJA4 DOCK10 RSL1D1 RPS27L CCT8 UCHL3 EIF5B TYW1 GARIN5B IARS1 BHLHE22 RFX3 ZNF280D MAK16 IL11 MPHOSPH10 CNOT7 CYB5B RPL27 KIF16B MRPL1 KBTBD3 MSMB PPIH SPAG1 ADIPOQ C2CD5 DRAM2 RPL11 PLCD1 RPL41 SEC11C PSMA4 GRIN2D ENPP5 C2CD4A NDUFV2 RIOX2 OLA1 RTP5 ITGA4 LAMP3 MAFA HDGFL2 OR52B6 SC5D RPL24 TLCD5 ZNF596 RPS20 ZNG1B CXCL10 HSPA14 PTPN22 CALM2 PTGIR COPS8 SLC10A7 PHF11 IRGC ALG5 TOPBP1 IFT88 UFSP2 TMEM263 PLGRKT TMEM106C PSMB9 NOP58 RIPOR1 P2RX2 MOCS2 CENPS SCN3B A1BG EEF1A1 RPL15 USP30 WARS2 SLC9A9 NUCKS1 NDUFS5 ZNF724 NYX ATIC SESN1 ENO4 NAP1L1 MRPS14 ATXN10 ATG16L1 COX5B ZNF700 HDX TIRAP COPZ1 SNRPE SRI PIR LILRB5 INTS1 TBCA MMD FKBP1B COPS9 JKAMP BTK PPIL1 HACL1 TXN APOL3 H2AC17 S100B NAF1 KIAA1210 NDUFB3 RPS3 ADAP1 RPL22 KBTBD12 NDUFA12 DPP4 SELENOP CD69 LMAN1 MBIP PGPEP1 YAE1 CHD1L TEX15 CRYZ TRPM5 PSMA5 ZNF510 TMEM82 IFNL3 RIIAD1 SLC4A9 CLEC1A RPL9 DDX50 ST13 RPS4X EXOSC8 TAF15 VDAC2 RPS11 LILRA4 RPL23A HSBP1L1 RBMX2 RPL5 BNIP1 IL6ST SP110 ORMDL1 GIMAP7 PBLD HIBADH SLITRK2 PRPSAP1 WFIKKN1 ZNF792 RPS14 WDR11 RPL7 RPL29 CATSPERD HS6ST1 NUDT13 GFRA2 ADAMTSL5 BLOC1S3 SAMD9 ETV7 SNRNP40 ZNF146 EXTL3 CEBPZ CRYL1 MCM2 EXOSC9 AMER3 CIBAR1 TXNDC9 H2AZ2 FGF8 BATF2 TBPL1 SPATA32 ZNF322 BTBD17 RPL37A MRPL36 EIF2A RPL23 WARS1 RPS3A GNPDA2 MTCP1 PWP2 ADCY4 COLEC12 ARHGAP5 IARS2 RPL38 CXCL11 FGF18 ZMYND11 LZTS1 DTX3L RPS15A CAMTA1 CRCT1 PUM3 CHURC1 PDILT CENPW TSGA10 INSM2 INTS12 ADGB MPHOSPH6 BBX RASGRP1 MTIF3 SP140 RWDD1 RIGI CYCS ORC3 TNFSF10 EFHB RPL35A CD2AP RBIS PRR9 PDE1B OR2A4 CCL8 REXO2 STPG3 YTHDC2 SOST RPS6 ABCA7 RPS12 IFIH1 TOMM20 VDAC1 CACNA2D2 LYPLAL1 GBP1 IQCB1 H2BC3 XPOT ALKBH3 PARP9 TPP2 DOP1A YES1 DERA MSMO1 IFIT5 SERBP1 RPL6 ALPP FAF1 TRIAP1 RPL34 PSMA6 PHETA2 SRP14 RPS13 SSC4D CD2 COX6C PPP3CC PRH1 RPS29 CD52 KYAT1 FABP3 NDUFB4 KANK4 PARP14 SKP1 PPP2R3B ZMYND12 TLCD2 RPL4 MYLK4 GFI1 STAT1 H2AC13 RPS21 COPS3 PSMA2 ACP1 ZNF318 JRKL NYAP1 ZNF74 SCP2 CD36 EIF3E SAAL1 ARAP2 RPL21 NHP2 ARL2BP SMARCAD1 KHDC4 RBM45 ELP2 PDCL3 SCRT2 PSMB8 TAF5L MTCH2 EEF1B2 ENO3 ZNF84 SMIM30 WDR43 KDELR3 EFEMP2 RTP4

Column: Table_1.xlsx-Table_S8-Unnamed_3
Genes (6): P2RY14 RBP2 TYMS CKAP2 PSMA5 STAT1

Column: Table_1.xlsx-Table_S8-Unnamed_6
Genes (10): PIR EIF2AK2 PSMA5 PSMA2 TYMS P2RY14 CKAP2 RBP2 GEMIN2 TOPBP1
